Paper: PMC9168759
Gene lists read by software from the paper's tables and supplementary files (Rummagene). Names were converted to human gene symbols, whatever the organism studied; row order is not kept.

Column: MOL2-16-2153-s013.xls-BLCA-Supplementary_Table_S7_Differentially_expressed_immune_checkpoint_genes_between_female_and_male_female_male_patients_across_19_cancer_types
Caption: 5A. The detailed information on ICG for each cancer type is listed in Table **S7**  Table S7. Differentially expressed immune checkpoint genes between female and male (female/male) patients across 19 cancer types  Click here for additional data file
Genes (67): ADORA2A BTLA BTN2A1 BTN2A2 BTN3A1 BTNL3 BTNL9 CD160 CD209 CD226 CD27 CD274 CD276 CD28 CD40 CD40LG CD47 CD70 CD80 CD86 CD96 CEACAM1 CTLA4 HAVCR2 HLA-A HLA-B HLA-C HLA-DMA HLA-DMB HLA-DOA HLA-DOB HLA-DPA1 HLA-DPB1 HLA-DQA1 HLA-DQB1 HLA-DRA HLA-DRB1 HLA-DRB5 HLA-E HLA-F HLA-G ICOS ICOSLG IDO1 KIR2DL1 KIR2DL3 KIR2DL4 KIR3DL1 KIR3DL2 KIR3DL3 LAG3 LGALS9 PDCD1 PDCD1LG2 PVR SIRPA TDO2 TIGIT TNFRSF14 TNFRSF18 TNFRSF4 TNFRSF9 TNFSF14 TNFSF18 TNFSF4 TNFSF9 VTCN1

Column: MOL2-16-2153-s013.xls-COAD-Supplementary_Table_S7_Differentially_expressed_immune_checkpoint_genes_between_female_and_male_female_male_patients_across_19_cancer_types
Genes (66): ADORA2A BTLA BTN2A1 BTN2A2 BTN3A1 BTNL3 BTNL9 CD160 CD209 CD226 CD27 CD274 CD276 CD28 CD40 CD40LG CD47 CD70 CD80 CD86 CD96 CEACAM1 CTLA4 HAVCR2 HLA-A HLA-B HLA-C HLA-DMA HLA-DMB HLA-DOA HLA-DOB HLA-DPA1 HLA-DPB1 HLA-DQA1 HLA-DQB1 HLA-DRA HLA-DRB1 HLA-DRB5 HLA-E HLA-F HLA-G ICOS ICOSLG IDO1 KIR2DL1 KIR2DL3 KIR2DL4 KIR3DL1 KIR3DL3 LAG3 LGALS9 PDCD1 PDCD1LG2 PVR SIRPA TDO2 TIGIT TNFRSF14 TNFRSF18 TNFRSF4 TNFRSF9 TNFSF14 TNFSF18 TNFSF4 TNFSF9 VTCN1

Column: MOL2-16-2153-s013.xls-DLBC-Supplementary_Table_S7_Differentially_expressed_immune_checkpoint_genes_between_female_and_male_female_male_patients_across_19_cancer_types
Genes (64): ADORA2A BTLA BTN2A1 BTN2A2 BTN3A1 BTNL9 CD160 CD209 CD226 CD27 CD274 CD276 CD28 CD40 CD40LG CD47 CD70 CD80 CD86 CD96 CEACAM1 CTLA4 HAVCR2 HLA-A HLA-B HLA-C HLA-DMA HLA-DMB HLA-DOA HLA-DOB HLA-DPA1 HLA-DPB1 HLA-DQA1 HLA-DQB1 HLA-DRA HLA-DRB1 HLA-DRB5 HLA-E HLA-F HLA-G ICOS ICOSLG IDO1 KIR2DL1 KIR2DL3 KIR2DL4 KIR3DL1 KIR3DL2 LAG3 LGALS9 PDCD1 PDCD1LG2 PVR SIRPA TDO2 TIGIT TNFRSF14 TNFRSF18 TNFRSF4 TNFRSF9 TNFSF14 TNFSF18 TNFSF4 TNFSF9

Column: MOL2-16-2153-s013.xls-GBM-Supplementary_Table_S7_Differentially_expressed_immune_checkpoint_genes_between_female_and_male_female_male_patients_across_19_cancer_types
Genes (56): BTN2A1 BTN2A2 BTN3A1 BTNL9 CD209 CD226 CD27 CD274 CD276 CD28 CD40 CD40LG CD47 CD70 CD80 CD86 CD96 CEACAM1 CTLA4 HAVCR2 HLA-A HLA-B HLA-C HLA-DMA HLA-DMB HLA-DOA HLA-DOB HLA-DPA1 HLA-DPB1 HLA-DQA1 HLA-DQB1 HLA-DRA HLA-DRB1 HLA-DRB5 HLA-E HLA-F HLA-G ICOSLG IDO1 KIR3DL3 LAG3 LGALS9 PDCD1 PDCD1LG2 PVR SIRPA TDO2 TIGIT TNFRSF14 TNFRSF18 TNFRSF4 TNFRSF9 TNFSF14 TNFSF18 TNFSF4 TNFSF9

Column: MOL2-16-2153-s013.xls-HNSC-Supplementary_Table_S7_Differentially_expressed_immune_checkpoint_genes_between_female_and_male_female_male_patients_across_19_cancer_types
Genes (62): BTLA BTN2A1 BTN2A2 BTN3A1 BTNL9 CD160 CD209 CD226 CD27 CD274 CD276 CD28 CD40 CD40LG CD47 CD70 CD80 CD86 CD96 CEACAM1 CTLA4 HAVCR2 HLA-A HLA-B HLA-C HLA-DMA HLA-DMB HLA-DOA HLA-DOB HLA-DPA1 HLA-DPB1 HLA-DQA1 HLA-DQB1 HLA-DRA HLA-DRB1 HLA-DRB5 HLA-E HLA-F HLA-G ICOS ICOSLG IDO1 KIR2DL1 KIR2DL4 KIR3DL2 LAG3 LGALS9 PDCD1 PDCD1LG2 PVR SIRPA TDO2 TIGIT TNFRSF14 TNFRSF18 TNFRSF4 TNFRSF9 TNFSF14 TNFSF18 TNFSF4 TNFSF9 VTCN1

Column: MOL2-16-2153-s013.xls-KIRC-Supplementary_Table_S7_Differentially_expressed_immune_checkpoint_genes_between_female_and_male_female_male_patients_across_19_cancer_types
Genes (61): ADORA2A BTLA BTN2A1 BTN2A2 BTN3A1 BTNL9 CD160 CD209 CD226 CD27 CD274 CD276 CD28 CD40 CD40LG CD47 CD70 CD80 CD86 CD96 CEACAM1 CTLA4 HAVCR2 HLA-A HLA-B HLA-C HLA-DMA HLA-DMB HLA-DOA HLA-DOB HLA-DPA1 HLA-DPB1 HLA-DQA1 HLA-DQB1 HLA-DRA HLA-DRB1 HLA-DRB5 HLA-E HLA-F HLA-G ICOS ICOSLG IDO1 KIR2DL4 LAG3 LGALS9 PDCD1 PDCD1LG2 PVR SIRPA TDO2 TIGIT TNFRSF14 TNFRSF18 TNFRSF4 TNFRSF9 TNFSF14 TNFSF18 TNFSF4 TNFSF9 VTCN1

Column: MOL2-16-2153-s013.xls-KIRP-Supplementary_Table_S7_Differentially_expressed_immune_checkpoint_genes_between_female_and_male_female_male_patients_across_19_cancer_types
Genes (61): BTLA BTN2A1 BTN2A2 BTN3A1 BTNL9 CD160 CD209 CD27 CD274 CD276 CD28 CD40 CD40LG CD47 CD70 CD86 CD96 CEACAM1 CTLA4 HAVCR2 HLA-A HLA-B HLA-C HLA-DMA HLA-DMB HLA-DOA HLA-DOB HLA-DPA1 HLA-DPB1 HLA-DQA1 HLA-DQB1 HLA-DRA HLA-DRB1 HLA-DRB5 HLA-E HLA-F HLA-G ICOS ICOSLG IDO1 KIR2DL1 KIR2DL3 KIR2DL4 KIR3DL1 LAG3 LGALS9 PDCD1 PDCD1LG2 PVR SIRPA TDO2 TIGIT TNFRSF14 TNFRSF18 TNFRSF4 TNFRSF9 TNFSF14 TNFSF18 TNFSF4 TNFSF9 VTCN1

Column: MOL2-16-2153-s013.xls-LAML-Supplementary_Table_S7_Differentially_expressed_immune_checkpoint_genes_between_female_and_male_female_male_patients_across_19_cancer_types
Genes (63): ADORA2A BTLA BTN2A1 BTN2A2 BTN3A1 BTNL9 CD160 CD209 CD226 CD27 CD274 CD276 CD28 CD40 CD40LG CD47 CD70 CD80 CD86 CD96 CEACAM1 CTLA4 HAVCR2 HLA-A HLA-B HLA-C HLA-DMA HLA-DMB HLA-DOA HLA-DOB HLA-DPA1 HLA-DPB1 HLA-DQA1 HLA-DQB1 HLA-DRA HLA-DRB1 HLA-DRB5 HLA-E HLA-F HLA-G ICOS ICOSLG IDO1 KIR2DL1 KIR2DL3 KIR2DL4 KIR3DL1 KIR3DL2 LAG3 LGALS9 PDCD1 PDCD1LG2 PVR SIRPA TDO2 TIGIT TNFRSF14 TNFRSF18 TNFRSF4 TNFRSF9 TNFSF14 TNFSF4 TNFSF9

Column: MOL2-16-2153-s013.xls-LGG-Supplementary_Table_S7_Differentially_expressed_immune_checkpoint_genes_between_female_and_male_female_male_patients_across_19_cancer_types
Genes (57): BTN2A1 BTN2A2 BTN3A1 BTNL9 CD160 CD209 CD226 CD27 CD274 CD276 CD28 CD40 CD40LG CD47 CD70 CD80 CD86 CD96 CTLA4 HAVCR2 HLA-A HLA-B HLA-C HLA-DMA HLA-DMB HLA-DOA HLA-DOB HLA-DPA1 HLA-DPB1 HLA-DQA1 HLA-DQB1 HLA-DRA HLA-DRB1 HLA-DRB5 HLA-E HLA-F HLA-G ICOS ICOSLG IDO1 KIR2DL4 LAG3 LGALS9 PDCD1 PDCD1LG2 PVR SIRPA TDO2 TIGIT TNFRSF14 TNFRSF18 TNFRSF4 TNFSF14 TNFSF18 TNFSF4 TNFSF9 VTCN1

Column: MOL2-16-2153-s013.xls-LIHC-Supplementary_Table_S7_Differentially_expressed_immune_checkpoint_genes_between_female_and_male_female_male_patients_across_19_cancer_types
Genes (62): ADORA2A BTLA BTN2A1 BTN2A2 BTN3A1 BTNL3 BTNL9 CD160 CD209 CD226 CD27 CD274 CD276 CD28 CD40 CD40LG CD47 CD70 CD80 CD86 CD96 CEACAM1 CTLA4 HAVCR2 HLA-A HLA-B HLA-C HLA-DMA HLA-DMB HLA-DOA HLA-DOB HLA-DPA1 HLA-DPB1 HLA-DQA1 HLA-DQB1 HLA-DRA HLA-DRB1 HLA-DRB5 HLA-E HLA-F HLA-G ICOS ICOSLG IDO1 KIR2DL4 LAG3 LGALS9 PDCD1 PDCD1LG2 PVR SIRPA TDO2 TIGIT TNFRSF14 TNFRSF18 TNFRSF4 TNFRSF9 TNFSF14 TNFSF18 TNFSF4 TNFSF9 VTCN1

Column: MOL2-16-2153-s013.xls-LUAD-Supplementary_Table_S7_Differentially_expressed_immune_checkpoint_genes_between_female_and_male_female_male_patients_across_19_cancer_types
Genes (65): BTLA BTN2A1 BTN2A2 BTN3A1 BTNL3 BTNL9 CD160 CD209 CD226 CD27 CD274 CD276 CD28 CD40 CD40LG CD47 CD70 CD80 CD86 CD96 CEACAM1 CTLA4 HAVCR2 HLA-A HLA-B HLA-C HLA-DMA HLA-DMB HLA-DOA HLA-DOB HLA-DPA1 HLA-DPB1 HLA-DQA1 HLA-DQB1 HLA-DRA HLA-DRB1 HLA-DRB5 HLA-E HLA-F HLA-G ICOS ICOSLG IDO1 KIR2DL1 KIR2DL3 KIR2DL4 KIR3DL1 KIR3DL2 LAG3 LGALS9 PDCD1 PDCD1LG2 PVR SIRPA TDO2 TIGIT TNFRSF14 TNFRSF18 TNFRSF4 TNFRSF9 TNFSF14 TNFSF18 TNFSF4 TNFSF9 VTCN1

Column: MOL2-16-2153-s013.xls-LUSC-Supplementary_Table_S7_Differentially_expressed_immune_checkpoint_genes_between_female_and_male_female_male_patients_across_19_cancer_types
Genes (63): BTLA BTN2A1 BTN2A2 BTN3A1 BTNL9 CD160 CD209 CD226 CD27 CD274 CD276 CD28 CD40 CD40LG CD47 CD70 CD80 CD86 CD96 CEACAM1 CTLA4 HAVCR2 HLA-A HLA-B HLA-C HLA-DMA HLA-DMB HLA-DOA HLA-DOB HLA-DPA1 HLA-DPB1 HLA-DQA1 HLA-DQB1 HLA-DRA HLA-DRB1 HLA-DRB5 HLA-E HLA-F HLA-G ICOS ICOSLG IDO1 KIR2DL1 KIR2DL4 KIR3DL1 KIR3DL2 LAG3 LGALS9 PDCD1 PDCD1LG2 PVR SIRPA TDO2 TIGIT TNFRSF14 TNFRSF18 TNFRSF4 TNFRSF9 TNFSF14 TNFSF18 TNFSF4 TNFSF9 VTCN1

Column: MOL2-16-2153-s013.xls-PAAD-Supplementary_Table_S7_Differentially_expressed_immune_checkpoint_genes_between_female_and_male_female_male_patients_across_19_cancer_types; MOL2-16-2153-s013.xls-SARC-Supplementary_Table_S7_Differentially_expressed_immune_checkpoint_genes_between_female_and_male_female_male_patients_across_19_cancer_types
Genes (61): BTLA BTN2A1 BTN2A2 BTN3A1 BTNL3 BTNL9 CD160 CD209 CD226 CD27 CD274 CD276 CD28 CD40 CD40LG CD47 CD70 CD80 CD86 CD96 CEACAM1 CTLA4 HAVCR2 HLA-A HLA-B HLA-C HLA-DMA HLA-DMB HLA-DOA HLA-DOB HLA-DPA1 HLA-DPB1 HLA-DQA1 HLA-DQB1 HLA-DRA HLA-DRB1 HLA-DRB5 HLA-E HLA-F HLA-G ICOS ICOSLG IDO1 KIR2DL4 LAG3 LGALS9 PDCD1 PDCD1LG2 PVR SIRPA TDO2 TIGIT TNFRSF14 TNFRSF18 TNFRSF4 TNFRSF9 TNFSF14 TNFSF18 TNFSF4 TNFSF9 VTCN1

Column: MOL2-16-2153-s013.xls-READ-Supplementary_Table_S7_Differentially_expressed_immune_checkpoint_genes_between_female_and_male_female_male_patients_across_19_cancer_types
Genes (60): BTLA BTN2A1 BTN2A2 BTN3A1 BTNL3 BTNL9 CD160 CD209 CD27 CD274 CD276 CD28 CD40 CD40LG CD47 CD70 CD80 CD86 CD96 CEACAM1 CTLA4 HAVCR2 HLA-A HLA-B HLA-C HLA-DMA HLA-DMB HLA-DOA HLA-DOB HLA-DPA1 HLA-DPB1 HLA-DQA1 HLA-DQB1 HLA-DRA HLA-DRB1 HLA-DRB5 HLA-E HLA-F HLA-G ICOS ICOSLG IDO1 KIR2DL4 LAG3 LGALS9 PDCD1 PDCD1LG2 PVR SIRPA TDO2 TIGIT TNFRSF14 TNFRSF18 TNFRSF4 TNFRSF9 TNFSF14 TNFSF18 TNFSF4 TNFSF9 VTCN1

Column: MOL2-16-2153-s013.xls-SKCM-Supplementary_Table_S7_Differentially_expressed_immune_checkpoint_genes_between_female_and_male_female_male_patients_across_19_cancer_types
Genes (61): BTLA BTN2A1 BTN2A2 BTN3A1 BTNL9 CD160 CD209 CD226 CD27 CD274 CD276 CD28 CD40 CD40LG CD47 CD70 CD80 CD86 CD96 CEACAM1 CTLA4 HAVCR2 HLA-A HLA-B HLA-C HLA-DMA HLA-DMB HLA-DOA HLA-DOB HLA-DPA1 HLA-DPB1 HLA-DQA1 HLA-DQB1 HLA-DRA HLA-DRB1 HLA-DRB5 HLA-E HLA-F HLA-G ICOS ICOSLG IDO1 KIR2DL1 KIR2DL4 LAG3 LGALS9 PDCD1 PDCD1LG2 PVR SIRPA TDO2 TIGIT TNFRSF14 TNFRSF18 TNFRSF4 TNFRSF9 TNFSF14 TNFSF18 TNFSF4 TNFSF9 VTCN1

Column: MOL2-16-2153-s013.xls-STAD-Supplementary_Table_S7_Differentially_expressed_immune_checkpoint_genes_between_female_and_male_female_male_patients_across_19_cancer_types
Genes (65): ADORA2A BTLA BTN2A1 BTN2A2 BTN3A1 BTNL3 BTNL9 CD160 CD209 CD226 CD27 CD274 CD276 CD28 CD40 CD40LG CD47 CD70 CD80 CD86 CD96 CEACAM1 CTLA4 HAVCR2 HLA-A HLA-B HLA-C HLA-DMA HLA-DMB HLA-DOA HLA-DOB HLA-DPA1 HLA-DPB1 HLA-DQA1 HLA-DQB1 HLA-DRA HLA-DRB1 HLA-DRB5 HLA-E HLA-F HLA-G ICOS ICOSLG IDO1 KIR2DL1 KIR2DL4 KIR3DL1 KIR3DL3 LAG3 LGALS9 PDCD1 PDCD1LG2 PVR SIRPA TDO2 TIGIT TNFRSF14 TNFRSF18 TNFRSF4 TNFRSF9 TNFSF14 TNFSF18 TNFSF4 TNFSF9 VTCN1

Column: MOL2-16-2153-s013.xls-THCA-Supplementary_Table_S7_Differentially_expressed_immune_checkpoint_genes_between_female_and_male_female_male_patients_across_19_cancer_types
Genes (59): BTLA BTN2A1 BTN2A2 BTN3A1 BTNL9 CD209 CD226 CD27 CD274 CD276 CD28 CD40 CD40LG CD47 CD70 CD80 CD86 CD96 CEACAM1 CTLA4 HAVCR2 HLA-A HLA-B HLA-C HLA-DMA HLA-DMB HLA-DOA HLA-DOB HLA-DPA1 HLA-DPB1 HLA-DQA1 HLA-DQB1 HLA-DRA HLA-DRB1 HLA-DRB5 HLA-E HLA-F HLA-G ICOS ICOSLG IDO1 KIR2DL4 LAG3 LGALS9 PDCD1 PDCD1LG2 PVR SIRPA TDO2 TIGIT TNFRSF14 TNFRSF18 TNFRSF4 TNFRSF9 TNFSF14 TNFSF18 TNFSF4 TNFSF9 VTCN1

Column: MOL2-16-2153-s013.xls-THYM-Supplementary_Table_S7_Differentially_expressed_immune_checkpoint_genes_between_female_and_male_female_male_patients_across_19_cancer_types
Genes (62): ADORA2A BTLA BTN2A1 BTN2A2 BTN3A1 BTNL9 CD160 CD209 CD226 CD27 CD274 CD276 CD28 CD40 CD40LG CD47 CD70 CD80 CD86 CD96 CEACAM1 CTLA4 HAVCR2 HLA-A HLA-B HLA-C HLA-DMA HLA-DMB HLA-DOA HLA-DOB HLA-DPA1 HLA-DPB1 HLA-DQA1 HLA-DQB1 HLA-DRA HLA-DRB1 HLA-DRB5 HLA-E HLA-F HLA-G ICOS ICOSLG IDO1 KIR2DL1 KIR2DL4 LAG3 LGALS9 PDCD1 PDCD1LG2 PVR SIRPA TDO2 TIGIT TNFRSF14 TNFRSF18 TNFRSF4 TNFRSF9 TNFSF14 TNFSF18 TNFSF4 TNFSF9 VTCN1

Column: MOL2-16-2153-s012.xls-mutation_genes-Supplementary_Table_S11_Association_of_somatic_mutation_genes_with_patient_sex_based_on_Chi-Square_test_in_LUAD
Caption: somatic mutation genes in LUAD (Fig. 8A). The detailed results are listed in Table **S11**  Table S11. Association of somatic mutation genes with patient sex bias on Chi‐square test in LUAD  Click here for additional data file
Genes (405): ABCA10 ABCA12 ABCA13 ABCB5 ABCC11 ACAN ACTN2 ADAMTS12 ADAMTS16 ADAMTS18 ADAMTS2 ADAMTS20 ADAMTSL3 ADCY2 ADCY8 ADGRB3 ADGRG4 ADGRL2 ADGRL3 ADNP2 AFF2 AHNAK AHNAK2 AKAP6 ANK1 ANK2 ANK3 ANKRD30A ANKRD30B APOB ASPM ASTN1 ASTN2 ASXL3 ATM ATRNL1 BCORL1 BIRC6 BLTP1 BOD1L1 BRAF BRINP3 CACNA1C CACNA1E CACNA2D1 CCDC178 CDH10 CDH12 CDH18 CDH23 CDH7 CDH8 CDH9 CENPF CFAP47 CFH CHL1 CHRM2 CLCN1 CMYA5 CNTN5 CNTNAP2 CNTNAP4 CNTNAP5 COL11A1 COL12A1 COL14A1 COL19A1 COL1A2 COL22A1 COL3A1 COL5A1 COL5A2 COL6A3 COL6A6 COL7A1 CPED1 CPS1 CRACD CRB1 CSMD1 CSMD2 CSMD3 CTNNA2 CTNND2 CUBN DCAF12L1 DCAF4L2 DCC DCDC1 DCHS1 DCHS2 DGKB DIDO1 DISP3 DMBT1 DMD DNAH11 DNAH3 DNAH5 DNAH7 DNAH8 DNAH9 DOCK2 DSCAM DSG3 DST DYSF EGFR EPHA3 EPHA5 EPHA6 EPHA7 EPHB1 EPHB6 ERBB4 ERICH3 EYS F13A1 F8 FAM135B FAM47A FAM47B FAM47C FAT1 FAT2 FAT3 FAT4 FBN2 FBXL7 FCGBP FCRL5 FER1L6 FHOD3 FLG FLG2 FLNC FLT1 FMN2 FRAS1 FRMPD1 FRMPD4 FSTL5 GABRA4 GPR158 GRID2 GRIN2A GRIN2B GRIN3A GRM1 GRM5 GRM7 GRM8 HCN1 HDAC9 HECW1 HEPH HERC2 HGF HMCN1 HRNR HUWE1 HYDIN IGSF1 IGSF10 INSRR ITGA4 ITGA8 ITGAX ITIH6 ITPRID1 KALRN KCNB2 KCNH1 KCNH5 KCNH8 KCNT2 KDR KEAP1 KIF21B KIF2B KIF4B KLHL1 KMT2C KRAS L1CAM LAMA1 LAMA2 LAMB4 LCT LPA LRFN5 LRP1 LRP1B LRP2 LRRC4C LRRC7 LRRIQ1 LRRTM4 LTBP1 LYST MACF1 MAGEC1 MAP2 MDGA2 MED12 MED12L MGA MGAM MMP16 MMRN1 MRC1 MROH2B MUC16 MUC17 MUC5AC MUC5B MXRA5 MYH1 MYH13 MYH2 MYH4 MYH6 MYH7 MYH8 MYO18B MYO7B MYOM2 MYT1L NALCN NAV3 NBAS NBEA NCKAP5 NDST4 NEB NELL1 NF1 NID1 NLGN4X NLRP12 NLRP13 NLRP14 NLRP3 NLRP5 NOTCH4 NPAP1 NRXN1 NRXN3 NTRK3 OBSCN OR2G2 OR2L8 OR2M3 OR2M5 OR2W3 OR4A15 OR4A16 OR4C15 OR4C6 OR5D13 OR5F1 OR5L1 OR6F1 OTOF OTOGL OVCH1 PAPPA2 PCDH10 PCDH11X PCDH15 PCDH17 PCDH18 PCDHA1 PCDHA2 PCDHA5 PCDHB16 PCDHB4 PCDHB7 PCDHGA2 PCDHGA3 PCDHGA4 PCLO PDGFRA PEG3 PKD1L1 PKHD1 PKHD1L1 PLCB1 PLCB4 PLEC PLPPR4 PLXNA4 POM121L12 PPP1R3A PRDM9 PREX1 PRKDC PRUNE2 PTPRB PTPRD PTPRT PTPRZ1 PXDNL RBM10 RELN RGPD4 RIMS2 ROBO2 RP1 RP1L1 RYR1 RYR2 RYR3 SACK1B SACS SAGE1 SALL1 SAMD9 SCN10A SCN3A SCN5A SDK1 SEMA6D SETBP1 SEZ6L SGIP1 SI SIPA1L2 SLC39A12 SLC8A1 SLIT2 SLITRK1 SLITRK2 SLITRK3 SLITRK4 SLITRK6 SMARCA4 SNTG1 SORCS1 SORCS3 SPATA31A1 SPATA31A6 SPATA31D1 SPEF2 SPEG SPHKAP SPTA1 ST6GAL2 STAB2 STK11 SVEP1 SYNE1 SYNE2 TAF1L TENM1 TENM2 TENM3 TEX15 TG THSD7A THSD7B TIAM1 TLL1 TLR4 TMPRSS15 TMTC1 TNN TNR TP53 TPTE TRPA1 TRPC4 TRPM6 TRPS1 TRRAP TSHZ2 TSHZ3 TTN UBR4 UNC13C UNC5D UNC79 USH2A USP29 VCAN VPS13C WDFY3 XIRP2 XYLT1 ZAN ZDBF2 ZEB1 ZEB2 ZFHX4 ZFPM2 ZNF208 ZNF423 ZNF479 ZNF521 ZNF536 ZNF804A ZNF804B ZNF831 ZP4

Column: MOL2-16-2153-s007.xls-loggsit-Supplementary_Table_S12_Immune_cells_associated_with_sex-biased_mutation_genes_based_on_the_multivariate_logistic_regression_analysis_in_LUAD
Caption: immune cell. The statistically significant cells associated with these mutations are listed in Table **S12**  Table S12. Immune cells associated with sex‐biased mutation genes based on the multivariate logistic regression analysis in LUAD  Click here for additional data file
Genes (8): ADGRL2 CACNA1E CMYA5 DCHS2 EGFR STK11 ZAN ZNF521
